Paper: PMC10036738
Source: Rummagene, which extracts columns of genes from supplementary tables. Genes are given as human symbols even where the study used another organism, and not in the table's order.

Column: main.nxml--Antibodies
Caption: as described previously.7 Antibodies used for IHC and the dilutions used are shown in **Table 2**  Details of Antibodies Used for Immunohistochemistry and Their Concentrationβ-galactosidaseKi67K6K8K5K14K4K13CTNNBHOPXWNT9AGRHL3
Genes (7): KRT14, WNT9A, KRT4, HOPX, KRT5, CTNNB1, GRHL3
